Gene lists read by software from the paper's tables and supplementary files (Rummagene). Names were converted to human gene symbols, whatever the organism studied; row order is not kept.

Genes (589): NOP16, MRPL27, EIPR1, ARL6IP6, ATP5MK, RPL39L, VPS29, ARMC10, ITGB1BP1, SPC25, RPL37, PCGF6, ANAPC11, KHK, PARPBP, ALKBH2, BOLA3, CDC6, NT5C3B, TMEM183A, CD320, GSTO2, RNASEH2A, CYCS, DPCD, RPS24, PAM16, RIOK1, RPS16, DGUOK, NUDCD1, MRPL19, HSPA14, METAP1, RPL5, PRMT3, CCT3, ERLIN1, RPP40, H2AZ1, POLR1H, SUV39H2, EIF5A, GPN1, PSMB6, TMEM14C, NIT2, ADSL, TYSND1, RPL27, GCSH, OST4, ELOC, SELENOH, HMBS, UBE2T, RPS3A, MZT2A, UQCC3, NTAQ1, RAD51, METTL5, CENPW, NUP35, TUFM, PREB, HDHD5, MRPL42, HNRNPF, RPP25L, SIGMAR1, PSMA5, ZNF239, THOP1, PAICS, ENTR1, MRPS30, RPL24, RPL38, NDUFAF2, FKBPL, TIMM8A, OSTC, CKS1B, MRPL33, EMG1, PDCD11, TRIP13, ALYREF, RPP30, MRPS7, PNPT1, NDUFAF8, RAC3, RRP36, RPL19, DCAF13, RPS21, OVCA2, ATP6V1E2, ASCC1, EBNA1BP2, ZC3H8, CENPQ, DTYMK, SNRPB, POLR2H, RUMY2, CCDC167, RPS15, RPS7, SLC5A6, COPS5, RPL35A, COPS9, SLC25A39, CDCA3, CENPP, LYRM4, SKA1, LSM2, FAU, MICOS13, LMNB2, LSM4, CDKN3, ECSIT, MTFP1, PYCR1, RPS17, MRPL46, PRMT1, CENPH, METTL2B, SNRPC, RFC2, NUF2, RUMY1, PHF5A, ATP5PF, DRG1, RPS18, POLR1D, NOP2, WDR75, NDUFB3, CCT7, PPIH, PSMA2, TSN, SNRPE, EIF3E, MRPL10, F12, ECHS1, RPS8, C15orf61, TK1, TUBA1C, DKC1, EME1, ZNF593, DDX39A, NXT1, NIF3L1, MRPL17, KIF23, TFAM, EXO1, ZNF511, UQCR11, TPRKB, PSMG3, BID, NIFK, VRK1, RRP12, RABEPK, RPSA2, DDX10, PRDX3, ATP5MC3, NOLC1, ECE2, CCDC86, EIF4EBP1, COA7, VARS1, RPS19, GINS1, COQ3, NAA20, PES1, POLR2G, KNSTRN, IMP4, SKA3, ATP6V1F, OIP5, RAD51AP1, MRPS33, PPIAL4C, TMEM14B, NOP10, TSLIG2, CCNB2, EEF1E1, LSM5, TMEM256, TTK, ZNHIT1, AIMP2, TRMT10C, MRPL13, RPS3, HTRA2, MRPS11, FBL, DDIAS, PHB1, NAA10, NOC3L, RPLP2, PACC1, PPA1, EIF5AL1, BUB3, UQCC2, CCDC169, RUVBL1, MRPL48, CDK1, STOML2, LSM7, ZNF485, PFDN4, KIF11, AURKB, NDUFB8, POLR1C, GINS2, POLE4, WDR4, PA2G4, CCT8, DPY30, NSMCE2, RPS13, GGH, YRDC, MRPL24, ATP5MJ, MRPL1, BUB1B, SLIRP, HSCB, NME1-NME2, GNB1L, RFC4, CUEDC2, ERCC6L, MRPL11, GADD45GIP1, GATC, ATP5MG, NUDT5, RPSA, SUB1, ZNHIT3, ADISSP, NLE1, GEMIN7, MTFR1, CENPO, TRUB1, ATP5MF, TIMM9, CACYBP, RBX1, TRMT61B, SFXN4, TEDC2, TESMIN, TOMM5, PNO1, HMMR, NDUFB9, RPA3, FKBP4, DEPDC1, EIF4A1, VDAC3, SNRPG, OLA1, TRMT112, FNTA, FARSB, PSAT1, PFDN6, RPS10, PSMB5, MRPL32, DDX50, MPLKIP, RPS5, RANBP1, TIMM10, GMNN, ABCF2, MRPL58, SSBP1, SUPV3L1, TIMM13, HYPK, ORC5, RBIS, CPSF4, NELFE, MCM10, CEBPZ, USP39, TRAIP, RAN, CPSF3, TMEM126B, NCAPH, MRPL21, DDX47, PPM1G, UQCRHL, BAG2, MED28, ZWINT, COMMD5, ZWILCH, CCT4, CENPM, RPL36, PDCD2L, CENPL, DNA2, KIF18A, NUP37, TIPIN, CDCA5, PSMD9, POLR3G, RPS27A, PPIL1, MEMO1, RLIG1, SNU13, TMEM223, COA1, CENPA, PSMG1, RPL36A, CMSS1, COX7B, PSMD14, CCNB1IP1, PSMB3, WDR43, CDC20, YDJC, TRUB2, MAGOHB, ZNF695, CDK5, NDUFA9, KIF20B, AHCY, HSPD1, FAM204A, CENPN, METTL8, BRIX1, COQ5, TOP1MT, MDH2, PTCD3, MAD2L1, APOBEC3B, DNAJC9, RPL37A, EEF1B2, NDUFAF5, SFR1, MRPL52, COA4, CKS2, NME1, AP1S1, PHB2, MTFR2, WDR74, SF3B5, MIX23, RPL8, DCUN1D5, RPF2, NDUFA11, RPL27A, EIF3I, PFN2, METTL2A, CISD1, FAM216A, UQCRH, ABT1, ENTREP3, HMGA1, RNASEH1, BANF1, SNRPA1, RPL18A, RPL35, DUT, GART, NFU1, CCDC51, UTP18, GEMIN6, FOXM1, MRPL15, NUDT1, IPO4, RPL29, MCM7, COX7A2L, MRPL36, DDX21, PDSS1, DBF4, TIMCC, ACTR3B, ARMC6, CHCHD3, MRPS15, C17orf75, PLK1, PTRH2, DPH5, NEK2, COMTD1, MTG1, LAMTOR4, DCTPP1, KIF18B, TMEM177, DMAC1, NHP2, ATP5F1C, PUS7, POLR1B, MRPS23, NIP7, ATP5MC1, COA6, SMNDC1, COX7A2, TIMM44, NDUFS8, PIMREG, BCCIP, ROMO1, BUD31, MTHFD2, C8orf76, ATP5PO, CHCHD1, PDCD2, PPP1R35, MRPL35, RPL39, RPL22L1, GET3, C1QBP, FASTKD4, YWHAQ, MRPL12, PPIF, BOP1, TOMM22, CCT5, GTSE1, BUB1, MRPL45, TEAD4, PUF60, MRPL3, CWF19L1, TACO1, WDR12, TIMM8B, PAK1IP1, MRPS16, MTIF2, SDHAF3, ORC6, POP7, ARMC1, CEP55, EEF1G, GLRX3, MTX1, LYAR, BOLA2, BIRC5, GPN3, CHAC2, NME2, TIMMDC1, EXOSC8, EXOSC4, HSPE1, SNRPD1, RAD54B, LYPLA1, MIF, RPL26L1, TEFM, NDUFAF4, RUMY4, RPS6, C19orf53, SNX17, SLC27A5, APEX1, MFSD2B, POC1A, LRPPRC, TRIAP1, GSTO1, RPL17, EXOSC5, CLPP, TARBP2, NOP56, DSCC1, ORC1, PSTK, CDC45, ZP3, EXOSC1, AUNIP, UCK2, CGREF1, CDC123, RPS2, COPS6, MRPL4, NDUFAB1, RPL31, RRP9, PPIA, TTC27, RPL30, UQCC6, TROAP, POLD2, MRPL2, MRTO4, MRPL30, MRPL43, ERH, CCNA2, CYC1, RPS15A, CCDC59, EMC6, SF3B6, MCMBP, VDAC2, UROS, PGAM5, TSACC, RPS29, PCLAF, CCNB1, TATDN1, SNRPD2, NDUFB5, MAD2L2, MRPL51, MRPS12, RNF7, RPLP0, HELLS
Column: 41065_2023_289_MOESM6_ESM.xls-Supplementary_Table_S2-Supplementary_Table_S3_The_genes_positively_associated_with_NPM3_expression
Caption: To investigate the potential mechanism of NPM**3**  Additional file 6: Supplementary Table S3. The genes positively associated with NPM3 expression

Genes (31): NIFK, MDM2, NUCLEOLIN, EEF1G, CHD1, NPM2, EBNA1BP2, WDR12, VPS72, TYMS, NPM3, H2BC21, FKBP15, H2AZ2, FBL, NIP7, H2AZ1, EEF1A1, KAT5, CDKN2A, DUT, RUVBL1, RTF1, CTCF, NPM1, TOP1, TP53, EEF1B2, EEF1D, H2BC17, BRIX1
Column: 41065_2023_289_MOESM5_ESM.xls-Sheet1-Supplementary_Table_S2_A_protein-protein_interaction_network_parameter_based_on_NPM3
Caption: of NPM3 is mainly due to epigenetic modification rather than genetic alteration (Supplementary Figure S**2**)  Additional file 5: Supplementary Table S2. A protein-protein interactionnetwork parameter based on NPM3

Genes (182): KAT2B, CIRBP, N4BP1, CCR6, PLSCR4, ALAD, FGD2, CD81, KLHDC1, FKBP15, CREBRF, PRKCD, APOBR, AKAP13, PTK2B, CLK4, EPM2AIP1, SRSF5, TRIM52, ZRSR2, GAB3, NLRP1, SYNPO, RNASEL, NAPA, CD37, N4BP2L1, MACF1, PPM1M, DPYSL2, ZNF160, CD74, GAS7, ZBTB43, RILPL2, AKNA, FHIP1B, CRY2, GORASP1, KLHL6, GGA2, PHYKPL, SHROOM4, ZBTB4, ST6GALNAC6, CES2, HERPUD1, PLXNA2, IGIP, FAM13B, BLTP1, TRIM22, CTSO, NUCB1, ABCA6, TMT1A, ITGAL, MARF1, SELPLG, DNAAF9, SPARCL1, SNRK, NATD1, MEF2A, CYTH1, PIK3IP1, ANKHD1-EIF4EBP3, RBL2, JAK1, TBX5, CBX7, SUSD6, ARHGAP30, PRDM2, VAMP2, INPP5D, WWP2, TXNIP, SARAF, PIK3R5, SPRYD3, CTSD, ZNF671, CCDC92, CYFIP2, HERC1, TNS1, SEMA4D, NUMB, CIITA, KANK2, ZNF546, FGD5, UBA7, ZC3H6, CACNA1C, TNS2, TBC1D17, TBC1D2B, TRANK1, ARHGAP25, EVI2B, ATXN7, CGNL1, JAML, ERCC5, CCDC174, PLCG2, ADD1, IL16, TNFSF13, SPN, CELF2, AGO4, IKZF1, DOCK8, SNED1, TGFBR2, ZNF366, ZNF763, PRICKLE2, NR3C2, TNFSF12, XPC, PEAK1, A2M, ZNF224, EFCAB14, CALCOCO1, GSN, SYNE3, FOXP1, TOM1L2, BANK1, IQSEC1, TLR5, VPS13C, FLI1, IRF2, NICN1, DMXL1, FRY, TK2, ARHGAP31, DOCK2, WDTC1, PDPK1, TBX4, WWC3, ZNF441, NTN4, PDCD6IP, NISCH, ZBTB46, BBS1, ZNF83, KIAA0040, ARHGEF6, HSD17B4, VSIR, PECAM1, RORA, GNAQ, RCBTB2, RBM5, ZNF264, NKTR, ZCCHC24, CCDC69, EIF4E3, ZBTB47, FYCO1, ZNF44, RAI2, AOC3, VPS39, CD40LG, CPEB4, CTDSP1, SNX29, POU6F1, RASSF5
Column: 41065_2023_289_MOESM8_ESM.xls-Supplementary_Table_S4-Supplementary_Table_S5_The_genes_negatively_associated_with_NPM3_expression
Caption: negatively associated with NPM3 (Pearson r ≤ -0.3) from the UALCAN database (Supplementary Table S**5**)  Additional file 8: Supplementary Table S5. The genes negatively associated with NPM3 expression

Paper: PMC10230701
